Paper: PMC13601607
Source: Rummagene, which extracts columns of genes from supplementary tables. Genes are given as human symbols even where the study used another organism, and not in the table's order.

Column: v1.xml-Table_3-Target
Genes (13): APEX1 ATM ATR CDK2 CHEK1 CHEK2 PKMYT1 PLK1 POLQ RAD51 USP1 WEE1 WRN
